Gene lists read by software from the paper's tables and supplementary files (Rummagene). Names were converted to human gene symbols, whatever the organism studied; row order is not kept.

Genes (2083): AAK1 AARS1 AARSD1 AASDHPPT ABCE1 ABCF1 ABCF2 ABCF3 ABHD12 ABI1 ABLIM1 ABLIM3 ABR ACADVL ACAT2 ACBD3 ACLY ACOT7 ACP1 ACSL1 ACSL3 ACTL6A ACTN1 ACTN4 ACTR1A ACTR2 ACTR3 ADAM17 ADAMTSL4 ADAR ADCY9 ADD1 ADD3 ADGRL2 ADH5 ADK ADSL ADSS2 AFDN AFG2A AGFG1 AGK AGRN AHCY AHNAK AHSA1 AIFM2 AIMP1 AIMP2 AIP AK1 AK2 AKAP8 ALDH16A1 ALDH1A3 ALDH7A1 ALDH9A1 ALDOA ALDOC ALYREF AMPD2 ANAPC7 ANK3 ANKRD22 ANLN ANP32A ANP32B ANXA1 ANXA3 ANXA4 ANXA5 ANXA9 AP1B1 AP1G1 AP2A1 AP2A2 AP2B1 AP2M1 AP2S1 AP3B1 AP3M1 AP3S1 APEX1 API5 APLP2 APOBEC3C APOE APP APRT AQR ARCN1 ARF4 ARF5 ARF6 ARFGAP2 ARFGEF2 ARFIP1 ARFIP2 ARGLU1 ARHGAP1 ARHGAP17 ARHGAP18 ARHGAP21 ARHGAP23 ARHGAP27 ARHGAP29 ARHGAP32 ARHGAP5 ARHGDIA ARHGDIB ARHGEF1 ARHGEF12 ARHGEF16 ARHGEF2 ARHGEF7 ARL1 ARL2 ARL3 ARL8B ARMC6 ARMCX3 ARPC1A ARPC1B ARPC2 ARPC3 ARPC5L ARVCF ASAP1 ASCC1 ASCC2 ASNS ASPH ASPSCR1 ASS1 ATAD3A ATG5 ATIC ATP1A1 ATP1B3 ATP2B4 ATP5F1A ATP5F1B ATP5F1C ATP5MG ATP5MK ATP5PO ATP6AP2 ATP6V1A ATP6V1C1 ATP6V1E1 ATP6V1G1 ATP6V1H ATPAF1 ATXN10 ATXN2L AURKA B2M B3GAT3 B3GNT3 B4GALT1 B4GALT4 BAG2 BAG3 BAIAP2 BAIAP2L1 BCAS2 BCCIP BCLAF1 BICD2 BID BLVRB BMP7 BMPR2 BRAT1 BRIX1 BSG BTF3 BUB3 BUD31 BYSL BZW1 BZW2 C11orf68 C1QBP C1orf116 C1orf198 C1orf35 C6orf132 C8orf33 CAB39 CAB39L CACTIN CACYBP CAD CALD1 CAMK2D CAMSAP3 CAND1 CANT1 CAP1 CAPG CAPN1 CAPN2 CAPN6 CAPNS1 CAPRIN1 CAPS CAPZA1 CAPZB CARD9 CARMIL1 CARS1 CASKIN2 CASP6 CASP7 CASP8 CAST CBL CBR1 CBR3 CBX3 CBX5 CC2D1A CCAR2 CCDC120 CCDC134 CCDC22 CCDC43 CCDC47 CCDC6 CCDC85C CCDC9 CCDC93 CCN1 CCN2 CCNB1 CCNB2 CCS CCSER2 CCT2 CCT3 CCT4 CCT5 CCT6A CCT6B CCT7 CCT8 CD2AP CD2BP2 CD99 CDC20 CDC37 CDC42 CDC42BPG CDC42EP1 CDC42EP4 CDC5L CDCA3 CDH1 CDIN1 CDK1 CDK2 CDK4 CDK5 CDK5RAP3 CDK9 CDKL5 CEMIP2 CEP55 CFAP20 CFAP298 CFL1 CGGBP1 CGN CHD1L CHD4 CHERP CHID1 CHLSN CHMP1B CHMP2A CHMP2B CHMP3 CHMP4B CHMP5 CHMP6 CHORDC1 CHST14 CHTF18 CHTF8 CIAO2B CIAPIN1 CIP2A CISD2 CKAP4 CKAP5 CLASP2 CLIC1 CLIC3 CLIC4 CLINT1 CLIP1 CLMN CLPB CLSTN1 CLTA CLTB CLTC CLU CMPK1 CMSS1 CNBP CNDP2 CNN2 CNN3 CNOT1 CNOT11 CNOT12 CNOT7 CNOT9 CNP COA3 COASY COBLL1 COG5 COL17A1 COL18A1 COLGALT1 COMMD4 COMMD7 COMMD8 COMT COPA COPB1 COPB2 COPE COPG1 COPG2 COPS2 COPS3 COPS4 COPS5 COPS6 COPS7A COPS7B COPS8 COPZ1 CORO1A CORO1B CORO1C COTL1 COXFA4 CPNE1 CPNE3 CPSF2 CPSF3 CPSF6 CPSF7 CPZ CRABP2 CRIP2 CRISPLD2 CRK CRKL CRNKL1 CROCC CSDE1 CSE1L CSK CSNK1A1 CSNK2A2 CSNK2B CSRP1 CST3 CSTB CSTF3 CTBP1 CTBP2 CTNNA1 CTNNA2 CTNNB1 CTNNBL1 CTNND1 CTPS1 CTR9 CTSB CTSD CTTN CTTNBP2NL CUL1 CUL3 CUL4A CUL5 CXADR CYB5R3 CYC1 CYFIP1 CYRIB DAAM1 DAB2IP DAG1 DAXX DBN1 DBNL DCAF16 DCAF7 DCD DCPS DCTN2 DCTN3 DCTPP1 DCUN1D1 DCUN1D5 DCXR DDAH2 DDB1 DDOST DDRGK1 DDX1 DDX17 DDX18 DDX19A DDX19B DDX20 DDX21 DDX23 DDX41 DDX42 DDX46 DDX47 DDX49 DDX5 DDX6 DEF6 DEK DENND4C DENR DHX15 DHX16 DHX29 DHX36 DHX57 DHX9 DIAPH1 DIAPH2 DIAPH3 DIMT1 DIS3 DLG1 DLG5 DNAAF5 DNAJA1 DNAJA2 DNAJA3 DNAJA4 DNAJB1 DNAJB11 DNAJB4 DNAJB6 DNAJC17 DNAJC19 DNAJC2 DNAJC7 DNAJC8 DNAJC9 DNM1L DNM2 DNPEP DOCK7 DPH5 DPM1 DPP3 DR1 DRAP1 DRG1 DRG2 DSC3 DSG2 DSG3 DSP DST DSTN DTX3L DTYMK DUSP23 DUSP3 DUT DVL3 DYNC1H1 DYNC1I2 DYNC1LI1 DYNC1LI2 EBNA1BP2 ECPAS ECT2 EDC3 EDF1 EEA1 EEF1A2 EEF1B2 EEF1D EEF1E1 EEF1G EEF2 EFHD2 EFR3A EFTUD2 EGFL7 EGFR EGLN1 EHBP1 EHBP1L1 EHD1 EHD2 EHD4 EIF2A EIF2AK2 EIF2B1 EIF2B2 EIF2B3 EIF2B4 EIF2B5 EIF2S1 EIF2S2 EIF3A EIF3B EIF3D EIF3E EIF3F EIF3G EIF3I EIF3J EIF3K EIF3M EIF4A1 EIF4A2 EIF4A3 EIF4B EIF4E EIF4E2 EIF4G1 EIF4G2 EIF4G3 EIF4H EIF5 EIF5B EIF6 ELAVL1 ELFN2 ELMO3 ELMOD3 ELOB ELOC ELP1 ELP4 EMD EMG1 EML4 ENAH ENO1 ENOPH1 EPB41 EPB41L1 EPB41L2 EPB41L3 EPB41L4B EPHA2 EPN2 EPN3 EPPK1 EPRS1 EPS15 EPS15L1 EPS8L1 EPS8L2 ERBB2 ERBB3 ERBIN ERC1 ERCC2 ERGIC1 ERI1 ERO1A ERP29 ERP44 ESD ESRP1 ESRP2 ESYT1 ESYT2 ETF1 ETFA ETFB ETHE1 EVPL EWSR1 EXOC1 EXOC2 EXOC3 EXOC4 EXOC5 EXOC6B EXOC7 EXOC8 EXOSC10 EXOSC2 EXOSC3 EXOSC4 EXOSC5 EXOSC6 EXOSC7 EXOSC8 EZR F11R FABP5 FAF2 FAM110A FAM110C FAM120A FAM171B FAM3C FAM50A FAM91A1 FANCI FARSA FARSB FASN FAT1 FBL FBLL1 FBXL18 FBXO22 FDPS FEN1 FERMT1 FGFRL1 FHL2 FIBP FIS1 FKBP3 FKBP4 FLII FLNA FLNB FLNC FLOT1 FMN1 FMNL2 FMR1 FN1 FNBP1L FOCAD FOXK1 FRS2 FSCN1 FTH1 FUBP1 FUBP3 FUS FXR1 G3BP1 G3BP2 G6PD GAB1 GALE GALK1 GALK2 GALNT3 GANAB GAPDH GAPVD1 GAR1 GART GBF1 GCLC GCLM GCN1 GDF15 GDI2 GEMIN4 GEMIN5 GET3 GET4 GFPT1 GFUS GGA2 GGA3 GGCT GIGYF2 GIPC1 GIPC2 GLG1 GLMN GLO1 GLOD4 GLRX3 GLTP GLYR1 GM2A GMDS GMFB GMPPA GMPS GNA13 GNAS GNE GNL1 GOLGA2 GOLGA3 GOLGA5 GOLGB1 GOLM1 GOLPH3 GOPC GORASP2 GOSR1 GOT1 GPC1 GPD2 GPI GPKOW GPRC5A GPRIN1 GPS1 GPX1 GPX4 GRB2 GRB7 GRHPR GRK2 GRWD1 GSK3A GSK3B GSPT1 GSTO1 GSTP1 GTF2B GTF2E1 GTF2E2 GTF2F1 GTF2F2 GTF2I GTF3C4 GTF3C5 GTPBP1 GTPBP4 GUK1 H1-10 H4C1 HACD3 HARS1 HAT1 HAX1 HCFC1 HDAC1 HDAC2 HDGF HDHD5 HDLBP HEATR3 HELLS HINT1 HIP1R HK1 HMCES HMGB2 HMGB3 HNRNPA0 HNRNPA2B1 HNRNPA3 HNRNPAB HNRNPD HNRNPDL HNRNPF HNRNPH1 HNRNPH2 HNRNPH3 HNRNPK HNRNPL HNRNPLL HNRNPM HNRNPR HNRNPU HNRNPUL1 HOOK1 HOOK2 HPRT1 HS2ST1 HSD17B12 HSD17B4 HSF1 HSP90AA1 HSP90B1 HSPA14 HSPA1A HSPA2 HSPA4 HSPA4L HSPA5 HSPA8 HSPA9 HSPB1 HSPBP1 HSPD1 HSPE1 HSPG2 HSPH1 HTATIP2 HTATSF1 HUWE1 HYCC1 HYCC2 HYOU1 IARS1 ICAM1 IDH1 IDH2 IDH3B IGBP1 IGF1R IGF2BP2 IGF2BP3 IGF2R IGFBP3 IK IKBKB IL6ST ILF2 ILF3 ILK ILKAP IMMT IMP3 IMPDH1 IMPDH2 INAVA INPP4A INPPL1 INTS3 IPO11 IPO4 IPO5 IPO7 IPO8 IPO9 IQGAP1 IRAK1 IRF3 ISG15 IST1 ISYNA1 ITCH ITGA2 ITGA6 ITGAV ITGB1 ITGB4 ITM2B ITPA ITPRID2 IVL IWS1 JCAD JPT1 JUP KANK2 KARS1 KATNAL2 KCNN4 KDF1 KDM1A KEAP1 KHDRBS1 KHSRP KIAA1217 KIAA1671 KIDINS220 KIF11 KIF2A KIF2C KIF3B KIF4A KIF5B KLC1 KLC2 KLC3 KLHL22 KLK6 KPNA1 KPNA2 KPNA3 KPNA4 KPNA6 KPNB1 KRT18 KTI12 KTN1 LACTB2 LAD1 LAMA5 LAMB1 LAMC1 LAMC2 LANCL1 LANCL2 LAP3 LARP1 LARP4B LARP7 LARS1 LASP1 LBR LCMT1 LDHA LEO1 LETM1 LGALS1 LGALS3 LIG1 LIG3 LIMA1 LIMCH1 LIMS1 LIN7C LIPH LLGL1 LLGL2 LMNA LMO7 LPP LRATD2 LRPPRC LRRC41 LRRC47 LRRC57 LRRC59 LRRC7 LRRFIP1 LSG1 LSM12 LSM14A LSM4 LSM6 LSR LTBP1 LTBP3 LTN1 LUC7L LUC7L2 LUC7L3 LUZP1 LYPLA2 LYZ LZTS2 MACC1 MACF1 MACROD1 MACROH2A1 MAFF MAGEB2 MAGI1 MAGI3 MAN1B1 MAP1S MAP2K1 MAP2K2 MAP2K3 MAP2K4 MAP2K7 MAP3K2 MAP4 MAP4K2 MAP7 MAPK1 MAPK13 MAPK3 MAPRE1 MARCKS MARK2 MARK3 MARVELD2 MAT2A MATN2 MATR3 MAVS MB21D2 MCM2 MCM3 MCM4 MCM5 MCM6 MCM7 MCMBP MCTS1 MDH1 MDH2 MED15 MED27 METAP1 METAP2 METRNL METTL1 METTL13 METTL3 MFAP1 MFGE8 MICALL1 MID1 MIF MINK1 MITD1 MMS19 MOB2 MOGS MOV10 MPP7 MPRIP MPST MPZL1 MRE11 MRI1 MRPL11 MRPL14 MRPL17 MRPL57 MRPS23 MRPS27 MRPS34 MRTFB MRTO4 MSH2 MSH6 MSI2 MSLN MTHFD1 MTHFD2 MTOR MTREX MVK MVP MYBBP1A MYD88 MYG1 MYH14 MYH9 MYL6 MYO18A MYO1B MYO1C MYO1D MYO1E MYO6 MYOF N4BP1 NAA10 NAA15 NAA20 NAA25 NAA40 NAA50 NAB2 NACA NAE1 NAGK NANS NAP1L1 NAPA NARS1 NAV2 NCAPD2 NCAPG NCAPH NCBP1 NCBP2 NCK1 NCK2 NCKAP1 NCLN NDRG1 NDRG2 NDUFA10 NDUFA13 NDUFA9 NDUFB10 NDUFB4 NDUFS3 NEBL NECTIN1 NECTIN2 NECTIN4 NEFM NEK7 NELFA NELFB NELFCD NEMF NF2 NFKBIE NGDN NHERF1 NHERF2 NHS NHSL1 NHSL3 NIBAN2 NIP7 NIPSNAP1 NIPSNAP2 NIT1 NIT2 NLRP2 NMD3 NME1 NME3 NMRAL1 NMT1 NOB1 NOC4L NOG NOL6 NOLC1 NONO NOP2 NOP56 NOP58 NOSIP NOTCH1 NOTCH2 NOTCH3 NPEPPS NPLOC4 NPM1 NQO1 NSF NSFL1C NSUN2 NSUN5 NSUN6 NT5C2 NTMT1 NUB1 NUBP2 NUCLEOLIN NUDC NUDCD1 NUDT16L1 NUDT21 NUDT4 NUDT5 NUMA1 NUMB NUMBL NUP214 NUP62 NXF1 NXN OARD1 OAS3 OAT OCIAD1 OCLN OGFOD3 OGT OLA1 OPA1 OPLAH ORC3 ORC4 ORC5 OSBP OSBPL3 OSTF1 OTUB1 OTUD6B OXSR1 P4HB PA2G4 PABPC4 PABPN1 PACSIN2 PACSIN3 PAF1 PAFAH1B2 PAFAH1B3 PAG1 PAICS PAIP1 PAK2 PAK4 PAK6 PALM2AKAP2 PALM3 PAM16 PANK4 PAPSS1 PARD3 PARD6B PARK7 PARP1 PARP14 PARP9 PARVA PATJ PATL1 PAXBP1 PBDC1 PBXIP1 PCBP1 PCBP2 PCDH1 PCID2 PCK2 PCMT1 PCNA PCSK6 PCYT1A PCYT2 PDAP1 PDCD10 PDCD4 PDCD5 PDCD6 PDCD6IP PDIA3 PDIA4 PDIA5 PDIA6 PDLIM1 PDLIM5 PDLIM7 PDS5A PDS5B PDXDC1 PDXK PEAK1 PEBP1 PELO PES1 PEX14 PFDN2 PFKFB2 PFKL PFKM PFKP PFN1 PGAM1 PGAM5 PGD PGK1 PGLS PGM1 PGRMC2 PHACTR2 PHACTR4 PHB1 PHB2 PHF5A PHF6 PHGDH PHLDA2 PHLDA3 PHLDB2 PI4KA PICALM PIH1D1 PIN1 PIP4K2C PIR PITPNB PKM PKN2 PKP2 PKP3 PKP4 PLAT PLCB3 PLEC PLEKHA1 PLEKHA2 PLEKHA5 PLEKHA6 PLEKHA7 PLEKHF1 PLEKHF2 PLEKHO2 PLIN3 PLOD1 PLS1 PLS3 PLSCR1 PLSCR3 PMM2 PMPCA PMVK PNKP PNN PNO1 PNP POF1B POLB POLD1 POLD2 POLR1C POLR1E POLR2B POLR2C POLR2E POLR2H POP1 PPA1 PPAT PPFIBP1 PPIA PPIB PPIC PPID PPIH PPIL1 PPL PPM1F PPME1 PPP1CA PPP1CB PPP1CC PPP1R13B PPP1R13L PPP1R18 PPP1R21 PPP1R37 PPP1R7 PPP2CA PPP2R1A PPP2R1B PPP2R2A PPP2R5A PPP2R5C PPP2R5D PPP2R5E PPP5C PRC1 PRDX1 PRDX3 PRDX4 PRDX5 PRDX6 PREP PRIM1 PRIM2 PRKAA1 PRKAG1 PRKD2 PRKDC PRKRA PRMT1 PRMT3 PRMT5 PRNP PROCR PROM2 PRPF19 PRPF31 PRPF38A PRPF38B PRPF4 PRPF40A PRPF6 PRPF8 PRPS2 PRPSAP1 PRPSAP2 PRSS23 PSAT1 PSMA1 PSMA3 PSMA4 PSMA5 PSMA6 PSMA7 PSMB1 PSMB2 PSMB6 PSMB7 PSMC1 PSMC2 PSMC3 PSMC4 PSMC5 PSMC6 PSMD1 PSMD10 PSMD11 PSMD12 PSMD13 PSMD14 PSMD2 PSMD3 PSMD4 PSMD5 PSMD6 PSMD7 PSMD8 PSMD9 PSME1 PSME2 PSME3 PSMG1 PSPC1 PSPH PTBP1 PTBP3 PTGES PTGES2 PTGES3 PTK2 PTK7 PTPA PTPMT1 PTPN1 PTPN11 PTPRF PTPRJ PTRHD1 PUF60 PUM1 PURA PUS1 PUS7 PXN PYCARD PYCR1 PYCR3 PYGB QDPR QPCTL QPRT QRICH1 QSOX1 QSOX2 RAB10 RAB11FIP1 RAB14 RAB1A RAB21 RAB5A RAB7A RAB8A RABL3 RACGAP1 RACK1 RAD23B RAD50 RAE1 RAI14 RALA RALB RALY RAN RANBP1 RANBP2 RANGAP1 RAP1B RAP1GDS1 RAPH1 RARS1 RAVER1 RB1CC1 RBBP4 RBM12 RBM12B RBM14 RBM17 RBM25 RBM26 RBM39 RBM42 RBM47 RBM8A RCC1 RCC2 RDH11 RDH13 RDH14 RDX RELA RELL1 REPS1 RER1 RFC2 RFC3 RFC4 RFC5 RHEB RHOA RHOC RHOG RHPN2 RIC8A RICTOR RIGI RING1 RIOX1 RIOX2 RNASEH2B RNF20 RNF40 RNH1 RO60 ROCK1 ROCK2 RPA1 RPAP3 RPIA RPL10A RPL11 RPL12 RPL13 RPL13A RPL14 RPL15 RPL17 RPL18 RPL19 RPL22 RPL23 RPL23A RPL24 RPL27 RPL27A RPL28 RPL29 RPL3 RPL30 RPL31 RPL34 RPL35 RPL35A RPL36A RPL36AL RPL37 RPL37A RPL38 RPL4 RPL5 RPL6 RPL7 RPL7A RPL7L1 RPL8 RPL9 RPLP2 RPN1 RPN2 RPRD1A RPRD1B RPS10 RPS11 RPS12 RPS13 RPS14 RPS15 RPS15A RPS16 RPS18 RPS19 RPS19BP1 RPS2 RPS20 RPS23 RPS24 RPS25 RPS27 RPS27L RPS28 RPS29 RPS3 RPS3A RPS4X RPS5 RPS6 RPS6KA1 RPS6KA3 RPS6KA4 RPS6KB1 RPS7 RPS8 RPS9 RRBP1 RRM1 RRP1 RRP12 RRP1B RSL1D1 RTCA RTCB RTF2 RTKN RTN4 RTRAF RUVBL1 RUVBL2 S100A10 S100A11 S100A13 S100A14 S100A16 S100A6 S100P SACK1B SACK1H SAE1 SAMHD1 SAP18 SAP30BP SAPCD2 SAR1A SART1 SART3 SBDS SBSN SCARB1 SCEL SCFD1 SCRIB SCYL1 SCYL2 SDC4 SDCBP SEC22B SEC23B SEC24B SEC31A SEC61B SEPTIN7 SEPTIN9 SERBP1 SERPINB5 SERPINB6 SERPINH1 SET SF1 SF3A1 SF3A2 SF3A3 SF3B1 SF3B2 SF3B3 SF3B5 SF3B6 SFN SFPQ SFXN1 SGPL1 SH2D3A SH3BP1 SH3D19 SH3GL1 SH3GLB1 SH3GLB2 SH3KBP1 SH3PXD2B SH3RF1 SHANK2 SHB SHMT2 SHROOM3 SHTN1 SIPA1L3 SKIC2 SKIC3 SKIC8 SKP1 SLC12A2 SLC16A3 SLC1A5 SLC25A1 SLC25A11 SLC25A13 SLC25A22 SLC25A24 SLC25A3 SLC25A5 SLC2A1 SLC30A1 SLC38A1 SLC3A2 SLC4A1AP SLC4A7 SLC9A1 SLK SLX9 SMAD3 SMARCA5 SMARCC1 SMARCD2 SMC1A SMC2 SMC3 SMC4 SMNDC1 SMS SMU1 SMYD3 SNAP23 SNAP25 SNAP29 SND1 SNRNP200 SNRNP70 SNRPA SNRPA1 SNRPB2 SNRPC SNRPD1 SNRPD2 SNRPD3 SNRPE SNRPF SNRPG SNTB1 SNU13 SNX1 SNX12 SNX2 SNX3 SNX5 SNX6 SNX8 SNX9 SORBS1 SORD SOWAHC SPAG1 SPATS2L SPECC1 SPOUT1 SPR SPRED1 SPRR3 SPTAN1 SPTBN1 SPTBN2 SQSTM1 SRC SRCIN1 SREK1 SRGAP2 SRI SRM SRP14 SRP19 SRP54 SRP68 SRP72 SRP9 SRPK1 SRPRA SRPRB SRRM2 SRRT SRSF1 SRSF3 SRSF5 SRSF6 SRSF7 SRSF9 SRXN1 SSB SSBP1 SSH3 SSR1 SSR4 SSRP1 ST3GAL1 STAG2 STAP2 STARD10 STAT1 STAT2 STAT6 STAU1 STEAP3 STEEP1 STIM1 STIP1 STK24 STK26 STK3 STK38 STK38L STK39 STOML2 STRAP STRN STUB1 STX4 STXBP3 STXBP6 SUB1 SUN2 SUPT16H SUPT4H1 SVIL SWAP70 SYAP1 SYMPK SYNCRIP SYNJ1 SYNJ2 SYT7 TACSTD2 TAF15 TAGLN2 TALDO1 TANC1 TAOK1 TAOK3 TARDBP TARS1 TATDN1 TBC1D10A TBC1D10B TBC1D2 TBC1D22B TBCA TBCD TBCE TCAF2 TCEA1 TCERG1 TCP1 TECR TELO2 TES TFCP2 TFIP11 TFRC TGFB1 TGM2 THOC6 THRAP3 THSD4 THUMPD1 THUMPD3 TIGAR TIMM44 TIMM50 TIMP2 TINAGL1 TJP1 TJP2 TKFC TKT TLN1 TMA16 TMCO1 TMEM109 TMEM214 TMEM33 TMEM51 TMEM87A TMOD3 TMPO TNPO1 TNPO2 TNPO3 TOMM20 TOMM34 TOMM70 TOP1 TOP2A TOP3B TOR1AIP1 TOR1B TOR4A TP53BP2 TP53RK TPD52L2 TPI1 TPM3 TPM4 TPMT TPR TPRKB TPT1 TRA2A TRA2B TRADD TRAF2 TRAP1 TRAPPC3 TRAPPC5 TRIM11 TRIM21 TRIM25 TRIM26 TRIM28 TRIM29 TRIM33 TRIM4 TRIP10 TRIP11 TRIP12 TRIP13 TRIP6 TRIT1 TRMT1 TRMT112 TRMT13 TRMT2A TRMT6 TRNT1 TRPT1 TRUB1 TSEN34 TSG101 TSLIG3A TSLIG3B TSN TSR1 TSR3 TTC4 TTC7A TTC9C TTI2 TTK TTLL12 TTN TUBA1C TUBA4A TUBAL3 TUBB TUBB3 TUBB4A TUBB4B TUBB6 TUBGCP2 TUBGCP3 TUBGCP4 TUFM TWF1 TWF2 TXLNA TXLNG TXN TXNDC17 TXNDC5 TXNDC9 TXNL1 TXNRD1 U2AF1 U2AF2 U2SURP UACA UAP1L1 UBA1 UBA2 UBA3 UBA6 UBAP2 UBAP2L UBASH3B UBE2C UBE2I UBE2K UBE2L3 UBE2M UBE2S UBE2T UBE3A UBE3C UBE4B UBFD1 UBL4A UBTF UBXN1 UCHL3 UCHL5 UCK2 UFL1 UGDH UGP2 UHRF1 ULK3 UMPS UNC45A UPF1 UQCR10 UQCRC2 UQCRQ USO1 USP10 USP14 USP15 USP39 USP43 USP5 USP6NL USP7 USP8 UTRN UXS1 VAMP8 VAPA VAPB VARS1 VASN VASP VAV2 VCL VCP VCPIP1 VDAC1 VDAC2 VGLL1 VMA12 VPS11 VPS16 VPS18 VPS29 VPS33A VPS33B VPS35 VPS37B VPS4A VPS4B VPS51 VPS53 VRK1 VRK2 VSIG10L VTA1 VWA1 WARS1 WASF2 WASHC5 WASL WBP11 WDR1 WDR11 WDR12 WDR26 WDR4 WDR74 WIPF2 WNT10A WNT6 WWOX XAB2 XPO1 XPO5 XPO7 XPOT XRCC5 XRCC6 XRN1 XRN2 YAP1 YARS1 YBX1 YKT6 YTHDF2 YWHAB YWHAE YWHAG YWHAH YWHAQ YWHAZ ZC3H15 ZC3HAV1 ZC3HAV1L ZCCHC3 ZCCHC8 ZDHHC5 ZFYVE16 ZG16B ZNF185 ZNF207 ZNF598 ZNHIT2 ZNRD2 ZPR1 ZW10 ZYX
Column: 42003_2025_8688_MOESM4_ESM.xlsx-Adherens_junction-Guo_Z_et_al_Sci_Signal_2014

Genes (91): ACTA1 ACTA2 ACTB ACTBL2 ACTG1 ACTG2 ACTL6A ACTN1 ACTN2 ACTN3 ACTN4 ACTR10 ACTR1A ACTR1B ACTR2 ACTR3 ADD1 ANXA2 ANXA6 ARHGAP1 ARHGEF1 ARHGEF7 ARPC2 ARPC3 ARPC4 ARPC5 CAPZA1 CAPZA2 CAPZB CFL1 CFL2 CORO1B CORO1C CTTN DBN1 DBNL DOCK7 DSTN EMD EPB41L2 EZR FLNB FSCN1 GSN IQGAP1 LIMA1 MAP1B MSN MYH10 MYH11 MYH14 MYH9 MYL12A MYL3 MYL6 MYO1C MYO6 MYO9B PDLIM1 PDLIM5 PFN1 RAC1 RACGAP1 RDX RHOA RHOC RHOG ROCK1 SEPTIN11 SEPTIN7 SEPTIN8 SPTAN1 SRA1 TAGLN2 TLN1 TMOD3 TPM1 TPM3 TPM4 TWF1 TWF2 VASP WASF2 WDR1 YWHAB YWHAE YWHAG YWHAH YWHAQ YWHAZ ZYX
Column: 42003_2025_8688_MOESM4_ESM.xlsx-Cortical_cytoskeleton-Biro_M_et_al_Cytoskeleton_2013

Genes (65): ALKBH4 ANLN ARF1 ARF6 ARHGAP18 ARHGAP35 ARHGAP5 ARHGEF1 ARHGEF11 ARHGEF17 ARHGEF18 ARHGEF2 ARHGEF28 ARHGEF7 ASPM ATE1 AURKB CALD1 CDC42 CIT CTTN DDR1 DLC1 DMPK DNM2 ECT2 EMD FLNA FSCN1 ILK IQGAP1 KIF23 MARK1 MPRIP MYBPH MYLK MYO9B NUAK1 NUAK2 PALLD PAWR PDK1 PDLIM1 PLEKHG6 PLK1 PPP1CB PPP1R12A PPP1R14A PTEN PTK7 RAC1 RACGAP1 RAF1 RAP1A RHOA RND3 S100A4 S100P SRC STK11 SVIL TRPM7 VASP WASF2 WDR1
Column: 42003_2025_8688_MOESM4_ESM.xlsx-Cortical_cytoskeleton-R_et_al_J_Cell_Sci_2015

Genes (914): AARS1 ABCC1 ABCE1 ABCF1 ABCF2 ABHD14B ACACA ACAT2 ACLY ACO1 ACP1 ACSL3 ACSL4 ACTA1 ACTBL2 ACTC1 ACTG1 ACTN1 ACTN3 ACTN4 ACTR1A ACTR2 ACTR3 ADSL ADSS2 AHCY AHCYL1 AHNAK AHNAK2 AHSA1 AHSG AIMP1 AIP AK1 AKAP12 AKAP13 AKR1B1 AKR1C1 AKR1C2 AKR1C3 ALB ALCAM ALDH3A1 ALDH7A1 ALDOA ALDOC ANLN ANPEP ANXA1 ANXA11 ANXA2 ANXA3 ANXA4 ANXA5 ANXA6 ANXA7 AP1B1 AP2A1 AP2B1 AP3B1 APEH APRT ARCN1 ARF1 ARF4 ARF5 ARF6 ARHGAP17 ARHGDIA ARHGEF1 ARL2 ARL3 ARPC1B ARPC2 ARPC3 ARPC4 ARPC5 ARPC5L ASNS ASPH ATIC ATP1A1 ATP1B1 ATP1B3 ATP2A2 ATP2B1 ATP2B4 ATP5F1A ATP5F1B ATP6V1A ATP6V1B2 ATXN10 BAG2 BAG6 BASP1 BAX BCAP31 BIN1 BLVRB BSG BST2 BTF3 BZW1 BZW2 CAB39 CACNA2D1 CACYBP CAD CALD1 CALM1 CALR CALU CAND1 CANX CAP1 CAP2 CAPG CAPN1 CAPN2 CAPNS1 CAPRIN1 CAPZA1 CAPZA2 CAPZB CASK CAST CBR1 CBS CCDC124 CCDC47 CCNB1 CCT2 CCT3 CCT4 CCT5 CCT6A CCT7 CCT8 CD2AP CD44 CD9 CDC37 CDC42 CDH2 CDK1 CDKN2A CFL1 CFL2 CKAP4 CKAP5 CKB CKM CKMT2 CLIC1 CLIC4 CLNS1A CLTA CLTC CLU CMPK1 CNDP2 CNN2 CNOT1 CNP CNPY2 COPA COPB2 COPG1 COPS2 COPS3 COPS4 COPS8 COPZ1 CORO1B CORO1C CPNE1 CPS1 CRIP2 CRK CSDE1 CSE1L CSRP1 CSRP2 CTNNA1 CTNNB1 CTNND1 CTPS1 CTTN CUL4B CXADR CYB5R3 CYFIP1 CYRIB DAB2 DARS1 DBN1 DBNL DCTN1 DCTN2 DCTPP1 DDAH2 DDOST DDX1 DDX19A DDX3X DDX6 DHFR DIAPH1 DIAPH3 DNAAF5 DNAJA1 DNAJB1 DNAJB11 DNAJC7 DNM2 DNPH1 DPYSL2 DRG1 DSG2 DST DSTN DTYMK DUT DYNC1H1 DYNC1I2 DYNC1LI1 ECE1 EDF1 EEF1A1 EEF1A2 EEF1B2 EEF1D EEF1E1 EEF1G EEF2 EFTUD2 EGFR EHD1 EHD2 EHD4 EIF1AX EIF2A EIF2B1 EIF2S1 EIF2S2 EIF2S3 EIF3A EIF3B EIF3C EIF3D EIF3E EIF3F EIF3G EIF3H EIF3I EIF3J EIF3K EIF3L EIF3M EIF4A1 EIF4A2 EIF4B EIF4E EIF4G1 EIF4G2 EIF4H EIF5 EIF5A EIF5B ELOB ELP1 EMC1 ENAH ENG ENO1 ENO2 ENO3 EPB41L1 EPB41L2 EPHX1 EPPK1 EPRS1 ERGIC1 ERP29 ESYT1 ETF1 EXOC4 EZR FARP1 FARSA FARSB FASN FAU FDPS FERMT2 FH FKBP10 FKBP3 FKBP4 FLII FLNA FLNB FLNC FLOT1 FLOT2 FMNL1 FSCN1 FTH1 G3BP1 G3BP2 G6PD GANAB GAPDH GART GBE1 GCN1 GDI2 GFPT1 GFUS GIPC1 GLIPR2 GLO1 GLOD4 GLRX3 GMFB GNA11 GNA13 GNAI1 GNAI2 GNAI3 GNAQ GNAS GNB1 GNB2 GNB4 GOT1 GOT2 GPI GPS1 GSN GSPT1 GSPT2 GSR GSS GSTM3 GSTO1 GSTP1 HARS1 HBA1 HDLBP HEBP1 HLA-A HLA-B HLA-C HM13 HNRNPK HPCAL1 HPRT1 HRAS HSD17B10 HSD17B4 HSP90AA1 HSP90AB1 HSP90B1 HSPA1A HSPA2 HSPA4 HSPA4L HSPA5 HSPA8 HSPA9 HSPB1 HSPD1 HSPH1 HTATIP2 HUWE1 HYOU1 IARS1 IDE IDH1 IGF2BP1 IGF2BP3 ILK IMPDH1 IMPDH2 INF2 IPO5 IPO7 IPO9 IQGAP1 IQGAP2 IQGAP3 ITGA1 ITGA11 ITGA2 ITGA3 ITGA5 ITGA6 ITGAV ITGB1 JUP KANK2 KARS1 KCTD12 KIF23 KIF5B KLC1 KPNA1 KPNA2 KPNA6 KPNB1 KRT1 KRT10 KRT14 KRT17 KRT18 KRT2 KRT7 KRT8 KRT9 KTN1 L1CAM LAP3 LARP1 LARS1 LASP1 LDHA LDHB LIMA1 LIMCH1 LIN7C LMAN1 LMO7 LRPAP1 LRPPRC LRRC47 LRRC57 LRRC59 LRRFIP1 LRRFIP2 LTA4H LTF LYPLA2 MACF1 MAGED2 MAP1B MAP2K1 MAP2K2 MAP4 MAP7 MAPRE1 MARCKS MARCKSL1 MAT2A MCAM MDH1 MDH2 ME1 MESD MPRIP MSN MTAP MTDH MTHFD1 MYH10 MYH9 MYL12A MYL6 MYL9 MYO18A MYO1B MYO1C MYO1E MYOF NAA10 NAA15 NACA NAP1L1 NAP1L4 NAPA NARS1 NCAPD2 NCAPG NCKAP1 NCS1 NCSTN NDRG1 NHERF1 NIBAN2 NME1 NME2 NMT1 NOMO1 NPEPPS NQO1 NRAS NSF NT5E NTPCR NUDC NUDT5 NUP93 OLA1 OSBP OTUB1 OXSR1 P3H1 P4HA1 P4HA2 P4HB PA2G4 PABPC1 PABPC4 PACSIN2 PACSIN3 PAFAH1B2 PAFAH1B3 PAICS PAK2 PALLD PARK7 PCBP1 PCBP2 PCMT1 PCNP PDAP1 PDCD10 PDCD6 PDCD6IP PDE3A PDE4D PDIA3 PDIA4 PDIA6 PDLIM1 PDLIM5 PDLIM7 PEBP1 PFAS PFDN2 PFDN4 PFKL PFKM PFKP PFN1 PGAM1 PGD PGK1 PGLS PGM1 PGRMC1 PGRMC2 PHB1 PHB2 PHGDH PIN1 PKM PLA2G4A PLEC PLIN3 PLOD1 PLOD2 PLOD3 PLS3 PLXNB2 PMVK PNP PODXL PON2 POR POTEE POTEF POTEJ PPA1 PPIA PPIB PPIC PPIH PPME1 PPP1CA PPP1CB PPP1R12A PPP2CA PPP2R1A PPP2R5D PPP3CA PPP5C PRDX1 PRDX2 PRDX3 PRDX4 PRDX5 PRDX6 PREP PRKACA PRKACB PRKAR1A PRKAR2A PRKCA PRKCSH PRKDC PRMT1 PRMT5 PROCR PRPS1 PRPS2 PRSS1 PSAT1 PSMA1 PSMA2 PSMA3 PSMA4 PSMA5 PSMA6 PSMA7 PSMB1 PSMB2 PSMB3 PSMB4 PSMB5 PSMB6 PSMB7 PSMC1 PSMC2 PSMC3 PSMC4 PSMC5 PSMC6 PSMD1 PSMD10 PSMD11 PSMD12 PSMD13 PSMD14 PSMD2 PSMD3 PSMD4 PSMD5 PSMD6 PSMD7 PSMD8 PSME1 PTBP1 PTGES3 PTMS PTP4A1 PVR PYGL RAB10 RAB11B RAB13 RAB14 RAB1A RAB1B RAB21 RAB2A RAB35 RAB5A RAB5B RAB5C RAB6A RAB7A RAB8A RAC1 RACGAP1 RACK1 RAD23B RALA RAN RANBP1 RAP1A RAP1B RAP1GDS1 RARS1 RBBP4 RCN1 RDX REEP5 RFTN1 RHEB RHOA RHOC RHOG ROCK1 ROCK2 RPL10 RPL10A RPL11 RPL12 RPL13 RPL13A RPL14 RPL15 RPL17 RPL18 RPL18A RPL19 RPL21 RPL22 RPL23A RPL24 RPL26 RPL26L1 RPL27 RPL27A RPL28 RPL29 RPL3 RPL31 RPL32 RPL35 RPL4 RPL5 RPL6 RPL7 RPL7A RPL8 RPL9 RPLP0 RPLP1 RPLP2 RPN1 RPN2 RPS10 RPS11 RPS13 RPS14 RPS15 RPS16 RPS17 RPS18 RPS19 RPS2 RPS20 RPS24 RPS25 RPS26 RPS27A RPS3 RPS3A RPS4X RPS5 RPS6 RPS7 RPS8 RPS9 RPSA RRAS RRAS2 RRBP1 RRM1 RSU1 RTCB RTN4 RTRAF RUVBL1 RUVBL2 SAR1A SBDS SCRIB SCRN1 SEC22B SEPTIN11 SEPTIN6 SEPTIN7 SEPTIN8 SEPTIN9 SERBP1 SERPINB5 SERPINB6 SERPINH1 SF3B1 SFN SH3GL1 SKIC3 SKP1 SLC12A2 SLC16A1 SLC16A3 SLC1A5 SLC2A1 SLC3A2 SLC43A3 SLC7A5 SLK SMC2 SMC4 SNAP23 SND1 SNX1 SOD1 SORD SPTAN1 SPTBN1 SPTBN2 SQSTM1 SRI SRM SRP14 SRP68 SRP72 SSR3 SSR4 ST13 STAT1 STAT3 STIP1 STK24 STK26 STMN1 STOM STRAP STUB1 STXBP1 STXBP2 SYNCRIP TAGLN TAGLN2 TAGLN3 TALDO1 TARS1 TCP1 TES TFRC TGM2 TKFC TKT TLN1 TLN2 TMED10 TMED9 TMEM109 TMEM33 TMEM43 TMOD3 TNPO1 TOMM34 TPD52 TPD52L2 TPI1 TPM1 TPM2 TPM3 TPM4 TPP2 TPT1 TRAP1 TRIO TRIP13 TTLL12 TUBA1A TUBA1B TUBA1C TUBA4A TUBB TUBB2B TUBB3 TUBB4A TUBB4B TUBB6 TUBG1 TUFM TWF2 TXNDC12 TXNDC5 TXNL1 TXNRD1 TYMS UBA1 UBE2K UBE2L3 UBE2M UBE2N UBE2V1 UBE2V2 UBQLN1 UBQLN2 UFC1 UGDH UGGT1 UGP2 UMPS UNC45A UPF1 USP14 USP5 UTRN VAPA VARS1 VASP VAT1 VBP1 VCL VCP VDAC1 VIM VPS29 VPS35 VPS4B WARS1 WDR1 XPO1 YARS1 YBX1 YBX3 YWHAB YWHAE YWHAG YWHAH YWHAQ YWHAZ ZC3H15 ZC3HAV1 ZYX
Column: 42003_2025_8688_MOESM4_ESM.xlsx-Cortical_cytoskeleton-Vadnjal_N_et_al_J_Cell_Sci_2022

Genes (8): ACTG1 ANXA2 CDH1 DSP ITGB1 MYH9 PLEC PPIA
Column: 42003_2025_8688_MOESM4_ESM.xlsx-Intersection_of_all-SPB5

Genes (11): ACTG1 ACTN4 ANXA2 ATRN C6orf58 MIF MYH9 MYL6 NPM1 PLEC PPIA
Column: 42003_2025_8688_MOESM5_ESM.xlsx-Fig_1e-Protein_ID

Paper: PMC12373898 (part 3 of 3)
